Gene lists read by software from the paper's tables and supplementary files (Rummagene). Names were converted to human gene symbols, whatever the organism studied; row order is not kept.

Genes (5): ASAH1 QPCT TAT TBXT TEAD1
Column: gkl1006.nxml--Screening_sequences

Paper: PMC1761422
